Paper: PMC9668335
Gene lists read by software from the paper's tables and supplementary files (Rummagene). Names were converted to human gene symbols, whatever the organism studied; row order is not kept.

Column: elife-77072-supp1.xlsx-CIC_ERF_shared_gene_targets_Oct-Unnamed_1
Caption: 2009; Sherman et al., 2022 using the 91 shared CIC and ERF target genes (**Supplementary file 1**)  List of 91 CIC and ERF shared putative target genes used for DAVID analysis
Genes (38): ACOX2, ATF3, BAHCC1, BMI1, CADM2, CCDC81, CREG2, ETV4, EYA2, FOS, HDAC5, HIVEP3, HNF1B, HS1BP3, IGF1R, INSIG2, MEIS2, MPRIP, MTMR2, MYEOV, NKX2-3, NR2F2, PER1, PIP4K2B, PTPRC, RAPGEF4, RRP15, RUNX3, SP9, SPRED1, TGM2, TMEFF2, TSKU, UBALD2, UQCC1, ZIC2, ZIC5, ZNF217

Column: elife-77072-supp1.xlsx-CIC_ERF_shared_gene_targets_Oct-Unnamed_3
Caption: 2009; Sherman et al., 2022 using the 91 shared CIC and ERF target genes (**Supplementary file 1**)  List of 91 CIC and ERF shared putative target genes used for DAVID analysis
Genes (34): ADRA1B, AGR2, CRPPA, DUSP4, EGFR, ELAVL2, ESYT2, ETV1, ETV5, FOXL2, GSTK1, HEY1, HIBADH, HMGA1, HOXA13, IGF2BP2, IGFBP3, IL20RA, ITGB8, JADE2, JAZF1, MAFA, MBNL3, NFIB, PRDM6, PTGES, SHOX2, SIM1, SP8, SPRY4, ST18, TRAPPC9, ZBTB10, ZFHX4
